Paper: PMC5302970
Source: Rummagene, which extracts columns of genes from supplementary tables. Genes are given as human symbols even where the study used another organism, and not in the table's order.

Column: oncotarget-07-57021-s002.docx-0-Gene
Caption: mutation. Details of all the variants detected in the series can be seen in **Supplementary Table S1**
Genes (59): RAD21, PHLPP1, PDGFRA, CSF3R, CBL, ASXL1, TIMM50, NRAS, RUNX1, KIT, JAK2, CTNNA1, UMODL1, SF3B1, DNMT3A, SF1, RPS14, ZRSR2, TET2, SUZ12, PTPN11, U2AF1, NF1, KRAS, SFPQ, PHF6, CALR, SMC1A, KMT2A, EZH2, NPM1, BCOR, AEBP2, JARID2, CUX1, KMT2D, MECOM, SF3A1, SETBP1, SH2B3, EP300, CREBBP, ATRX, SRSF2, GATA1, GCAT, PDGFRB, LUC7L2, FLT3, SMC3, CDH3, BRAF, CDH13, IDH1, TERT, STAG2, GATA2, IDH2, CTCF

Column: oncotarget-07-57021-s002.docx-1-Gene
Caption: mutation. Details of all the variants detected in the series can be seen in **Supplementary Table S1**
Genes (30): SETBP1, SMC1A, CDH13, U2AF1, NF1, DNMT3A, JARID2, LUC7L2, JAK2, NRAS, SRSF2, KRAS, CALR, SF3B1, UMODL1, EZH2, SH2B3, PTPN11, CTCF, NPM1, CREBBP, IDH2, CBL, CSF3R, KMT2D, CTNNA1, TET2, ASXL1, RUNX1, ZRSR2

Column: oncotarget-07-57021-s002.docx-1-Gene_1
Caption: mutation. Details of all the variants detected in the series can be seen in **Supplementary Table S1**
Genes (29): RPS14, MECOM, BCOR, KMT2A, PDGFRA, CDH3, SMC3, KIT, SF3A1, EP300, SF1, SUZ12, PDGFRB, BRAF, SFPQ, STAG2, PHLPP1, PHF6, FLT3, CUX1, IDH1, TIMM50, GATA2, GATA1, TERT, RAD21, AEBP2, GCAT, ATRX

Column: oncotarget-07-57021-s002.docx-2-Mutated_gene
Caption: mutation. Details of all the variants detected in the series can be seen in **Supplementary Table S1**
Genes (5): SRSF2, EZH2, CBL, TET2, KRAS

Column: oncotarget-07-57021-s002.docx-3-Gene
Caption: mutation. Details of all the variants detected in the series can be seen in **Supplementary Table S1**
Genes (7): CBLB, ABL1, CTNNA1, NF1, LUC7L2, TP53, SRSF2

Column: oncotarget-07-57021-s002.docx-3-Gene_1
Caption: mutation. Details of all the variants detected in the series can be seen in **Supplementary Table S1**
Genes (8): HRAS, TGM2, KIT, CSNK1A1, EED, SF3A1, CALR, SMC3

Column: oncotarget-07-57021-s002.docx-3-Target_region_exon_2
Caption: mutation. Details of all the variants detected in the series can be seen in **Supplementary Table S1**
Genes (7): PDGFRB, ZRSR2, BCOR, JAK3, SBDS, CEBPA, SFPQ

Column: oncotarget-07-57021-s002.docx-3-Gene_3
Caption: mutation. Details of all the variants detected in the series can be seen in **Supplementary Table S1**
Genes (8): SF3B1, SALL4, WT1, SUZ12, CDKN2A, GATA1, ATRX, PDGFRA

Column: oncotarget-07-57021.nxml--Unnamed_2
Caption: was performed at time of AML transformation in seven patients and at time of CMML-**2**  List of affected genes in CMML patients that were studied at diagnosis and at time of AML or CMML-2 progression (n=8)GeneSETBP1UMODL1SH2B3SF3B1GATA2ASXL1CDH3NRASBRAFRUNX1TET2SRSF2FLT3CBLKMT2DKRASAEBP2JARID2NPM1GNASCSF3REZH2ZRSR2PTPN11NF1
Genes (19): SF3B1, CBL, NRAS, CDH3, PTPN11, CSF3R, TET2, JARID2, SRSF2, RUNX1, SH2B3, ASXL1, NF1, NPM1, SETBP1, ZRSR2, GATA2, EZH2, UMODL1

Column: oncotarget-07-57021.nxml--Unnamed_6
Genes (25): JARID2, UMODL1, GATA2, SH2B3, AEBP2, SF3B1, PTPN11, TET2, CSF3R, SRSF2, CBL, KRAS, FLT3, KMT2D, GNAS, RUNX1, SETBP1, ASXL1, ZRSR2, EZH2, CDH3, NPM1, NRAS, NF1, BRAF
